Paper: PMC3847148
Source: Rummagene, which extracts columns of genes from supplementary tables. Genes are given as human symbols even where the study used another organism, and not in the table's order.

Column: 1755-8794-6-30.nxml--Symbol
Caption: For 1**6**  Comparison of drug sensitivity between two groups of cell linesPLK1, AURKA, BUB1CDK1STK38PRKCH, PRKCI, PRKCZPDGFRAPDGFRA, RAF1CHEK2CHKAMTORPLK1, BUB1SRPK1PKC family
Genes (18): AURKA, BUB1, CDC7, CDK1, CDK16, MAP3K4, MARK2, MAST2, MTOR, NEK2, PLK1, PLK4, PRKCSH, RYK, SRPK1, STK17B, TTK, VRK1

Column: 1755-8794-6-30.nxml--Gene_symbol
Caption: For 1**6**  Comparison of drug sensitivity between two groups of cell linesPLK1, AURKA, BUB1CDK1STK38PRKCH, PRKCI, PRKCZPDGFRAPDGFRA, RAF1CHEK2CHKAMTORPLK1, BUB1SRPK1PKC family
Genes (24): AK2, AURKA, BRD2, BUB1, CDC7, CDK1, CDK16, CERK, CHEK2, CHKA, CSNK2B, MARK2, MTOR, NEK2, PDGFRA, PLK1, PLK4, PRKCSH, RAF1, SRPK1, STK17B, STK38, TTK, UCK2

Column: 1755-8794-6-30.nxml--Unnamed_4
Caption: For 1**6**  Comparison of drug sensitivity between two groups of cell linesPLK1, AURKA, BUB1CDK1STK38PRKCH, PRKCI, PRKCZPDGFRAPDGFRA, RAF1CHEK2CHKAMTORPLK1, BUB1SRPK1PKC family
Genes (7): CDK1, CHEK2, CHKA, MTOR, PDGFRA, SRPK1, STK38

Column: 1755-8794-6-30-S2.xls-NCI-60_Dataset_1-Gene_Symbol
Caption: We identified 8, **2**  Additional file 2: Table S2The identified candidate synthetic lethal genes to p53  Click here for file
Genes (8): CDK16, CHKA, KHK, MARK1, PLK1, PRKCSH, RYK, SRPK2

Column: 1755-8794-6-30-S2.xls-NCI-60_Dataset_3-Gene_Symbol
Caption: We identified 8, **2**  Additional file 2: Table S2The identified candidate synthetic lethal genes to p53  Click here for file
Genes (20): AK2, CDK1, CDK11A, CDK19, HK2, IRAK1, MAP3K4, MARK2, MAST2, MTOR, NADK, NEK2, PDK1, PHKA2, PLK1, PLK4, PRKAR2A, PRKCSH, STK17B, UCKL1

Column: 1755-8794-6-30-S2.xls-TCGA_Dataset-Gene_Symbol
Caption: We identified 8, **2**  Additional file 2: Table S2The identified candidate synthetic lethal genes to p53  Click here for file
Genes (49): ABL2, ACVR1, ACVR2A, AURKA, BMPR1A, BUB1, CDC7, CDK2, CDK9, CERK, CHEK2, CLK1, CSNK1G3, CSNK2B, DDR2, DGUOK, EPHB2, GNE, MAP3K15, MAP3K4, MAP3K7, MAP4K5, MAST2, MELK, NEK2, NTRK1, OXSR1, PDGFRA, PHKG2, PIK3CA, PLK1, PLK4, RAF1, RIPK2, ROR2, RPS6KA6, RPS6KB1, RYK, SCYL3, SGK3, SPHK1, SRPK1, STK17B, TEC, TESK1, TLK2, TTK, UCK2, VRK1

Column: 1755-8794-6-30-S2.xls-CCLE_Dataset-Gene_Symbol
Caption: We identified 8, **2**  Additional file 2: Table S2The identified candidate synthetic lethal genes to p53  Click here for file
Genes (36): AURKA, BRAF, BRD2, BUB1, CDC7, EIF2AK1, EPHA1, ERBB3, FRK, MAP3K13, MAP3K9, MAPK13, MAPK14, MAPKAPK5, MARK2, MST1R, PAK4, PAK6, PDIK1L, PIK3R4, PLK1, PRKCH, PRKCI, PRKCZ, RIOK3, RSKR, SCYL2, SRPK1, STK26, STK31, STK35, STK38, STYK1, TTK, VRK1, VRK2

Column: 1755-8794-6-30-S2.xls-Complete_gene_list-Gene_Symbol
Caption: We identified 8, **2**  Additional file 2: Table S2The identified candidate synthetic lethal genes to p53  Click here for file
Genes (97): ABL2, ACVR1, ACVR2A, AK2, AKAP17A, AURKA, BMPR1A, BRAF, BRD2, BUB1, CDC7, CDK1, CDK11A, CDK16, CDK19, CDK2, CDK9, CERK, CHEK2, CHKA, CLK1, CSNK1G3, CSNK2B, DDR2, DGUOK, EIF2AK1, EPHA1, EPHB2, ERBB3, FRK, GNE, HK2, IRAK1, KHK, MAP3K13, MAP3K15, MAP3K4, MAP3K7, MAP3K9, MAP4K5, MAPK13, MAPK14, MAPKAPK5, MARK1, MARK2, MAST2, MELK, MST1R, MTOR, NADK, NEK2, NTRK1, OXSR1, PAK4, PAK6, PDGFRA, PDIK1L, PDK1, PHKA2, PHKG2, PIK3CA, PIK3R4, PLK1, PLK4, PRKAR2A, PRKCH, PRKCI, PRKCSH, PRKCZ, RAF1, RIOK3, RIPK2, ROR2, RPS6KA6, RPS6KB1, RSKR, RYK, SCYL2, SCYL3, SGK3, SPHK1, SRPK1, SRPK2, STK17B, STK26, STK31, STK35, STK38, STYK1, TEC, TESK1, TLK2, TTK, UCK2, UCKL1, VRK1, VRK2
